Paper: PMC4103581
Gene lists read by software from the paper's tables and supplementary files (Rummagene). Names were converted to human gene symbols, whatever the organism studied; row order is not kept.

Column: v1.xml-Table_1-Gene_symbol
Genes (16): HOXA13, HOXD13, GLI1, HOXB6, WTAP, HOXA4, SHH, SRY, FGFR2, FGF8, BMP7, GLI3, FGF10, BMP4, WT1, GLI2
